Source: Rummagene, which extracts columns of genes from supplementary tables. Genes are given as human symbols even where the study used another organism, and not in the table's order.

Genes (19): IRF1 NFKB2 IRF8 STAT1 STAT6 STAT2 IRF5 STAT5A STAT3 IRF9 NFKB1 STAT4 IRF2 IRF4 REL IRF6 IRF3 IRF7 STAT5B
Column: Data_Sheet_1.CSV--TF; Data_Sheet_2.CSV--TF
Caption: CIBERSORTx algorithm, the composition of 22 tumor- infiltrating immune cells was acquired for STAD (**Supplementary Table 6**)  The results of CIBERSORTx in STAD  Click here for additional data file

Genes (10): SP5 IRF5 ZNF709 FOXI3 NFYB HMGN3 CENPS HESX1 SHOX IRX3
Column: Table_4.XLSX-Sheet1-The_top_10_gene_with_chromatin_accessibility_in_mRNA_expression_level
Caption: accessibility in promoter regions, we obtained a group of 365 DEGs with chromatin accessibility (**Supplementary Table 4**)  The result of DEGs with chromatin accessibility  Click here for additional data file

Genes (320): ZBTB12 CEP152 PSMG1 ADHFE1 TIGD4 PRMT3 PID1 IRAG1 INTS8 LRRC8D BST2 CHTF18 U2SURP ARHGAP10 TSPYL2 TMEM33 FAT1 ZNF485 ABHD11 SLC25A22 CD46 ZNF789 FOXF1 CREBZF PROCR MKI67 FBXO45 GART ARID3A IL17B LMLN CEP131 TTLL4 TACC3 MYOM3 TARBP1 RCC2 C4orf46 AGPAT5 UAP1L1 GABRR2 CBX8 SERINC5 ARHGEF38 PLXNC1 NAA40 SSC5D KCNJ11 ABHD17C PCDHGA10 CRYL1 TMEM132A CXCL16 LY6E POLR1C CC2D2A C8orf76 DMPK CTSV MELK VAV2 MTMR11 LAMB1 CCDC14 PLEKHS1 PIMREG RHPN1 BZW2 VAX2 POLR1A HAPLN3 LCLAT1 CLCN5 FSAF1 BUB1B KIF20A CAD LCN12 DLX4 ADAP1 C2orf15 TMEM63A ADCY3 PPAT POLR1B ULBP2 GZMB SMC4 EPHB4 SAMD12 PSAT1 PPP1R14A GINS4 CDC20 MIS18A FAM91A1 IGF2BP2 RHBDF2 INHBB CACNA1D TMEM62 BLM SAC3D1 WDR43 GLI1 ENPP3 POLR3G EDN2 HOOK1 PARP14 CCND1 ILDR2 RAB42 CENPF TBL1XR1 PBK PIM1 CYP2W1 CORO6 QTGAL FANCI PSD FOXRED2 TLCD1 DRAM1 UBAP2 SMC2 GPRC5A STK32C TTC13 CABLES2 LMNB1 MNX1 KCNE3 NASP NMI FFAR4 G6PC1 PNCK MTHFD2 SLC8A2 COX19 NEIL2 LYN AGT DDX18 TIPIN SCUBE1 MEGF6 PDE4C PLOD3 ERI1 MCIDAS CCNO NUP85 BRCA1 POLQ B3GNT8 PLEKHA8 LAMP3 SLC68A1 TRAF5 TWNK SAMD9L SAPCD2 FXYD1 SLC26A6 ASPG TGIF1 PKMYT1 XPOT TSC22D3 TONSL NFE2L3 ATOH8 ARHGEF39 EFNA4 KRT17 RNF122 PSTPIP2 CENPO NCR3LG1 CEMIP2 DNAAF3 CEP55 LONRF2 MAPK15 ADAM10 PCOLCE2 CCNE1 FOXH1 GAL3ST2 MMP11 ZFPM2 DDX11 RELT TACR2 F12 NUF2 PAQR4 TRAIP ANKRD13B CFB FOXD2 LAPTM4B FAM81A RIF1 MROH6 DNMT3B GBP4 ZNF367 SLC12A8 PSMD3 TSSK3 HSF2BP AHNAK SLC5A6 SLC6A6 ACOX2 AARSD1 TSN AKAP19 DDIAS C3 SNX8 PTPN12 BBC3 FKTN CARD11 BIRC5 GNPNAT1 KIF20B MIOX PLEKHG4 CPT1C FOXP2 TFAP2E CSTA DBF4 MARCKSL1 SORBS1 DDX27 FSTL3 PPP1R3C KIF11 TBC1D31 LACTB2 POC1A SLC29A2 GCNT4 PDLIM3 ACSM3 FAM3B CPM ADAT2 TRAF2 ERMN PTCH2 MAMDC4 KCNMA1 CDK1 NEXN PLCD1 FGFR4 BIK MCTP2 CNTFR POLD3 IFITM1 UTP25 PRR5L NOTCH4 LBX2 PCSK2 CENPA KIF5A DTX4 CLPB MAPK10 MYL6 PMEPA1 BDKRB1 DTYMK ALG3 BAG4 SSB SLC9A5 IGF2BP3 E2F8 ZHX1-C8orf76 ADAM8 EPB41L3 CTPS1 TFAP4 KAT2B DHX34 NR2C1 TNFRSF10B PER1 FANCC THEM6 NIFK OAS2 CLN6 LAMA1 SNRPB LHX4 GRB14 ZNF239 FHOD1 PROCA1 SLC7A6 HRCT1 NDRG4 LIN9 KIF22 CLMN CTSB CXCL3 UTP18
Column: Data_Sheet_3.CSV--ID
Caption: conducted, respectively. IRF5 was identified the most probably TF of PLXNC1 (Supplementary Tables 7, **8**)  The Pearson correlation analysis between PLXNC1 and the top 10 TF genes with chromatin accessibility at mRNA expression level  Click here for additional data file

Genes (39): TGIF1 CAMTA1 NFAT5 ZNF709 MYOG IRF5 ETV2 L3MBTL3 ZNF713 ZHX1 ZNF773 GTF2I BSX ZHX3 ZNF782 NCOA2 HMGN3 IRX3 ZNF532 SP5 OTP FOXI3 ZNF189 KLF1 CAMTA2 SPIC ZNF585B CENPS TBX22 ZNF816 CREB3L4 HESX1 ZNF83 SHOX NFYB SKI CSRNP1 ZFX BARHL1
Column: Data_Sheet_4.CSV--gene2
Caption: The acronyms are defined in Supplementary Table 9  Click here for additional data file

Genes (2155): TAB3 NRBP2 CBL MMS19 MAPK3 CARD19 TMEM18 MAN1B1 FNTB PHF10 RUNX2 MINPP1 MSRB1 INPP5A CSNK1E NDRG4 EEF1AKMT4-ECE2 ZCCHC2 AIRIM GFER SOCS1 DNAJC22 LARS2 THRAP3 CLDN12 DUSP7 PPP1R27 PPP2CB NABP2 UBTF CD53 AP3S2 P2RX3 PLAGL1 FKBP15 PALS1 DIAPH1 TBCD TIMM10 LRP1 CHAC2 EIF5B GNG8 OAZ1 AAMP ENKD1 MON1A C3 DLG1 RAP1GDS1 ARMH3 HTATIP2 RASSF4 LPAR1 RSAD1 CANX SPART ZNF205 PLOD3 SCRT1 MARCKSL1 ARHGEF16 BIRC5 TRIM37 B3GNT8 SLC25A44 RAB3D TRMT112 TONSL CASP8AP2 NDRG1 RAB34 UBE2V1 SNX8 PRIMPOL CCDC124 PGRMC2 AP3S1 ATP6V0A1 SLC7A7 HDAC3 SLC25A23 CCDC61 RASSF6 DENND1C PEA15 MRPL11 PUM2 ATG16L1 MFSD2A ARHGAP18 NEMF SLC25A22 TFAP2E ZNF35 DLAT ST6GALNAC2 CARD16 PCSK2 APLP1 SLC18B1 NELFA SURF6 TRAIP PSMG1 RBMXL1 GCHFR ZNF148 NFE2L1 KLHL8 IFI16 CTNNBIP1 PPA1 WDR73 GPR137 DYNC1LI2 SOS1 CATSPERZ RAB37 CELF4 PPP1R14B MSRA EEFSEC ENTPD2 C11orf91 MYL6B RMC1 PNPLA7 THEM6 ALAD MED11 NFE2L3 ZNF653 FAM81A NASP TMEM258 INPP5F LSM12 CABLES2 LGR4 SCX SLC4A9 SNAP47 S100P OXSR1 ARHGAP44 WBP1 ACADSB UBE2E1 NR2C1 GABARAP PDZK1IP1 PARP14 B4GALT3 FAT1 CIITA CFAP97 ECM1 VARS2 ACSM1 CBR4 TTC13 UTP18 COG2 TMEM219 TOLLIP SLC35D1 LMLN CDC42BPA PKD1L1 SUSD6 PACS1 ZNF239 COPS4 GINS3 DDB2 ZNF488 RFC2 CDC37 PDS5A NAA40 AHCYL2 HPF1 SUCLG2 TRMT9B PAGR1 CCDC25 SFXN2 PIK3R3 ACER3 FHOD3 TRIM14 MCEE GBA2 CCND1 MOSPD3 TADA2B TACC1 HACD2 UBE2R2 UCP3 EVL IGF2BP2 PPP1R3C PTPRK ZSCAN10 SLC23A3 NOL11 LAMA1 NPAS4 BRD8 UBQLN4 ZNF503 IFT20 MUC5B ZFP1 PLEKHG3 NECAP2 GGA1 LYSMD2 DBF4 EXTL3 GPR85 TRAF4 DGAT1 C1QTNF1 TAF3 ARID3A RBFOX2 KLHL30 ITGB5 PCBD1 TMED3 GEMIN4 NFKB1 ELF2 RUFY3 BDKRB1 ZBTB6 ZHX1-C8orf76 RAB11FIP1 FKTN GINS4 SETD1A MFSD8 DACH1 RIPK4 GNAI2 PHKG2 SAMD8 TIPIN MAPK15 MICAL2 MRPL48 RBL2 MTHFD2 CDC42EP1 IQCK BSCL2 ARID4A CSAD EIF3M SH2B1 KCTD14 PPP4R1 PSME2 BOD1 IDI1 CTSH DDX27 H2AZ1 FXYD3 SCARF1 DLX1 USP21 TBL3 RHBDF2 CISD1 PMM2 IKBKE PPIP5K2 BCAP31 RPL15 PKP3 ADD3 FKBPL CHCHD3 TRIM2 PLD2 RRAS2 MEAK7 CALML4 SPPL2B CENPO TCEANC2 HDIP1 GSR ZNF319 MPST IRF2 PIM1 KLHL14 KCMF1 SHFL RIOX1 HDDC3 CTSB CEMIP2 ABLIM1 ZFYVE27 PTGES3L NEIL2 GMPPB TSEN54 BLTP1 MOV10 FBXO28 PID1 CORO7 KIF11 FFAR1 URGCP RPP25L PDLIM5 PRKCD LACTB2 SF3A2 PSTPIP2 ATXN7 GPAA1 RBM47 DIS3L2 GSDMD C3orf85 TECR CCDC88B ABHD11 DLL1 MYG1 TNFRSF10B SURF1 KCNQ1 RORA MRPL12 SNRPC SEC11C EPHB3 NOCT CALM1 ANXA4 PCGF5 CD69 MARCHF9 LRPAP1 FBXO45 FYN AHCTF1 ZDHHC18 ZFTRAF1 NSD3 SEL1L3 ZXDA DNAJC17 PLEKHM1 LYN ULBP2 RCC2 RASL11B METTL21A SMAD5 TMEM52 CEP152 PROCA1 CTNNAL1 EIF3J FRAT1 SEMA4G ERBB3 PA2G4 PSMD3 CYP4X1 ZFP69 IQSEC1 POLR1C WLS SQSTM1 TMEM33 WIPI2 TRAF3IP3 RELT SGPP2 BTG1 MTREX TNFAIP8 EML3 APOD CAPRIN1 RALGDS ZNF740 ELF1 CERS2 HSD11B1L IGF1R RNF122 HCFC1R1 RFK NIFK POC1A ADISSP WDR5 NT5DC2 NDST1 PCDHGA10 DNAJC19 CNOT6L ADARB2 ANGEL1 NOA1 DCLRE1C DGKQ ERMN ZNF839 CNGA1 TECPR1 PLPPR2 RFXANK VAV2 ATF5 LGALS3BP PAXX MARCHF2 SGMS1 KAZALD1 GLI4 PFDN4 FREY1 CCL27 CGRRF1 ZC3H7B TMEM200B PRR15L CHCHD4 PHYHIPL ADPRM GEMIN6 FARSA C4orf36 TP53BP2 TFPI GRB14 MICAL1 TNIP2 ALOX12B HLA-DPB1 CCDC85C CYP4F11 SAMD12 ADSL TLCD3A C10orf143 RRAGC OXLD1 HMOX2 FBXL5 TOR1B WNT5B CUL2 MKRN2 TRIM21 ZNF510 TMEM109 FGFBP3 AP2B1 LIN54 BUB1B FOXRED2 IPO11 VPS53 UHRF2 DPH1 SWAP70 R3HDM4 ADAMTSL4 CMTM4 HSF2BP NEDD8 ANKS1A PAQR3 CDK10 TACR2 TGIF2-RAB5IF TUBA4A BCKDHA CLCN5 MAST1 UBA3 FLT1 ATN1 AKAP13 AARS2 CAMTA2 DOLPP1 CDC42SE2 ZNF641 ABRAXAS1 FKBP8 HSPA4 FARP2 SUPT6H CLDND2 CASP3 BPTF DYNC2LI1 COMTD1 TRMT2B ECT2L NCBP3 ABLIM2 RND1 P2RX1 MTA3 C3orf52 MCTP2 HEXB ISM1 RTF1 PLEKHF2 SRRM3 DHX34 STIP1 CYC1 CRTAP CUEDC1 CAPN5 ENDOG KHK PLCB3 LIAT1 TGIF1 SH3BP5L MSMO1 WDTC1 NEO1 GSTO2 MCAT EDN2 GIPC1 TM9SF3 DOCK6 HDAC1 TMEM141 SHISA5 ACTB SH3BP2 KIFC3 DNAAF3 PRP4K NUF2 RPS6KA3 STAG1 SPCS1 PPP1R26 CNIH4 ARL14 KDM7A HSPB9 TMEM102 METRN TCF12 TLE4 MKNK2 PTAR1 H3-3B U2AF2 PTBP3 TMOD3 TNK2 MEGF6 SMIM32 ATG9A RAB43 ZNF768 TASOR2 CANT1 ZFAND6 C5orf15 MAP3K13 EOLA2 LBX2 PRR14 JMJD7 DTYMK TRAPPC4 POLR3G SNRPB PGBD2 LRRC8D PHKA1 MYO5C UNC45A MATCAP1 NPIPB2 SF3B2 ADAMTSL5 TWNK TAF5 CLIC4 CSK SMC2 CNNM2 RAB1B EMG1 MBTD1 HDHD3 SEMA6C KMT5B HDAC4 DHODH TNFAIP3 TMED1 GFM1 PTRHD1 CATIP TENT4B IKZF4 RGS3 PLCD1 EIF1 TRAP1 INTS3 NECAP1 FBXL12 G0S2 PDE6D FBXW8 LTBR LMF1 LAMP3 SCAPER OAS2 FAM193B SIGIRR CAMLG CTNNB1 KDM4A MCFD2 ZNF33B DNMT3B USHBP1 ALDH18A1 PPP1R37 ZNF438 SLC20A2 SMYD3 DTHD1 DNAJC6 DCTN6 PLEKHA7 SNAPC3 ZSCAN32 INPP5B PRSS8 DLX4 TBL1XR1 CREBZF DENND1A TKFC LHX4 GSPT1 C1orf116 SBF1 BTRC TEX264 EMILIN1 NCLN NDUFA12 SDC1 ABCB6 SEMA3B BRCA1 GINM1 GOLGA6L7 HPCAL1 KSR1 ZNF789 SDHC EPN3 TDRD7 NUMA1 EIF2B3 ITGAE USP34 HAPLN3 CREBRF ILK KIAA0408 MRPS22 NAGLU NVL HRCT1 BRPF1 PTPN23 STAT6 ACY1 HINT3 ZNF485 CCT4 CLUH BCAS3 ABCA7 STK25 LARP1 CSTA HSDL2 ZBTB12 RAB11FIP5 SLC39A14 SNTG2 RNASET2 AHNAK ZNF155 ARRB2 SPATA3 LLGL2 GEMIN2 TFAP4 IPO7 SEC31A PJVK CPLANE2 DDB1 PLEKHG4 TTI2 PKN1 GAK ERRFI1 CNN2 IFITM1 MCRIP2 CASKIN1 NEXN FABP5 RPLP2 SMG1 ABCA2 FOXA3 CRB3 KCTD13 MIER2 VPS37D MYOM3 HM13 SRPX2 ANPEP RPL36 ARPC1A EXPH5 LMNTD2 ZNF790 EIF5A POLR2F ZNF782 HMBS PLD1 SEC31B AXIN1 SPG11 GALK1 METTL17 CARD11 SYNJ2BP-COX16 MAD2L2 DHRS1 NFATC2 CDC42SE1 POC1B-GALNT4 CDCP1 FARSB LINS1 HOXC4 AGPS FGF8 FAM53B RNF103 MT1H NAA80 ZBTB38 ZNF383 UPF2 TBC1D1 ANXA9 ATP5MF-PTCD1 OPN3 RIMBP2 MRPS33 L3HYPDH DPYD CALD1 SYPL1 CFB KL PRMT3 SMC3 EIF2AK4 TST ZNF668 ADAM10 VPS51 F2RL1 MLST8 CLPB PIP5K1B AURKAIP1 ARRDC1 PDSS1 PKMYT1 PAQR4 SLC37A4 HYPK MKI67 UPF3A NCBP1 LAPTM4B FOLH1 SERP1 CD74 PSD4 SH2D4A FFAR4 SMURF1 PIP5K1A AP1G2 IL22RA1 AGGF1 TUBGCP2 EXOSC4 USP54 ARB2A ADHFE1 NUDT17 TSPAN18 RGS12 TMEM132A ATXN7L3 UTP3 UTP25 TMEM156 ANKRD16 LRRC40 SSH2 MAP2K5 FGF14 CDK5RAP3 PPP1R14A KCNMA1 BIRC3 TSLIG3B TSPYL2 PMEPA1 CORO1A TMC8 SERPINI1 RABEPK KHNYN CLU DMBT1 MED13 DHTKD1 GARIN2 ST3GAL5 PISD SLC25A25 ZNF384 RYBP VWA3B CNGA4 CREBBP ADCY3 MRTFA GDNF ASPH RASSF7 POLD3 FAM3C EIF2B5 VIPR1 EOLA1 SOD1 KCNE3 RANBP10 BNIP1 PNCK TUBD1 SET SFXN1 GLI1 ELP1 TMEM154 MICALL1 NUDT16 CLMN RPP30 CHTF18 COL4A2 RNF19B CCDC80 ZNF764 LRRC14 NMI CDCP2 GET1 MIA3 TUT1 FOXH1 CIRBP MIDEAS ZFYVE19 VCL CEP57L1 EARS2 TIMM22 UQCR11 EPHX2 DHX32 LENG9 UBE2D3 QDPR KIAA1586 ZNF74 SAP30 MAP3K1 GRK5 ANO4 SFT2D2 SPATA2L PTCH1 PAXIP1 GIT2 UAP1L1 SULT2B1 ZBTB45 CDK19 TBC1D24 PDCD10 TSPAN14 VPS18 TRIM11 TP53I13 FAM3B PIK3R4 ADCY6 RARA CNTFR MECOM TARBP2 TMEM89 TJP3 AP5B1 GTF3C1 RNF123 LRBA PLXNB1 CFAP276 B3GALT4 GIPR ECHS1 PGRMC1 ENPEP RABGGTA KIAA0232 TACC2 YAP1 TACC3 FAM133B KIF22 COPA CPA5 PTHLH SLC26A1 SGMS2 ZNF367 MRPS14 CCP110 ENO2 CDK1 HACL1 ATP5IF1 IL7 PACSIN3 STRN ACSM3 PLEKHG6 PCDH1 SLC6A6 KLF12 UBE2Z PLCD3 MAPK8IP3 AAAS TMEM245 SPESP1 G3BP1 NSMF SPINT2 PLCG2 RTL8B CLCN3 USP18 PCED1A SMARCD1 AQR TSSK3 RASSF3 NPRL3 WDR77 TRAPPC10 PDPK1 LACTB RSRC1 BAIAP3 CCNE1 ZNF557 ZBTB2 PROCR PHAF1 ZNF20 USP32 BAZ2A IP6K2 B3GNT3 WDR43 NSMCE4A TMEM250 TBC1D31 PDLIM3 LRRC58 BBC3 TAPBP MIX23 C8G GNA13 DDIT4 JMJD8 EZR NUB1 SLC25A39 SRPK3 B3GNT5 TLK2 CCNJL KRT17 NIPA1 CPM EXTL2 BAG4 PIAS1 BET1L SLC15A4 U2AF1L4 GLRX2 FHOD1 NCOR2 MRPL41 BRI3 TTC19 HROB METTL2A NFKB2 CASKIN2 SLC6A17 SLC35D2 DDX11 H1-10 NSD1 LY6E CDS1 SLC44A1 STUB1 ZNF263 PPP3R1 IKZF5 NFIC GET4 PPP1R15A TMPRSS3 BUD31 SNX1 AGPAT3 ING2 CD14 TARBP1 PPRC1 ADAT2 ZMAT3 ARHGEF39 CDKL1 PCMTD1 AVPI1 KRT8 DPM2 APBB3 ARHGAP10 LPCAT4 DPP7 CNOT8 DAAM1 TMEM184B PDIA6 IDE ATXN2L MTIF2 C4orf46 LYPLA1 ERI1 PRKD2 PSAT1 ACAA1 C11orf24 NT5DC3 PER2 EPAS1 ZNF703 POU2F2 EHF PLXNC1 MSL3 ITSN1 SLC24A3 CCHCR1 PRDM15 COX19 CELF5 EXT2 CHRNB1 RIN2 PSMA6 ANKRD28 ZNF500 SEMA6B PSD SAG UBAP2 SHOC2 KCTD12 ENSA PSMD1 CAMK2N1 ANTKMT POLR1A RILPL2 DOK4 ADD1 SLC68A1 OPA3 INHBB TLR3 LONRF2 INPP4B AKAP19 LEKR1 SLC49A3 RARG KIAA0930 SIPA1L1 CHST7 CMPK2 HARBI1 NR2F6 PLEKHS1 GRSF1 FANCI ABCF2 HNRNPH3 PXK NIPSNAP2 CEP131 PURB SLC5A6 VASP FOXJ2 RECQL5 ERCC1 SLC17A5 GDE1 SYNGR2 KIF20A BMPR1A RAB24 SLC39A13 ALG3 PPFIBP2 RDH5 ABCB11 TSC22D3 NEDD4L SLC12A4 SLC26A6 HUWE1 BIK CACNA1D MELK RAB14 FOXP2 ADAR PRSS50 VPS13C SMARCD2 KRT16 RAB33B RXRA QTGAL KLHL2 TBC1D10A ERN1 FXYD1 OLFML3 PEX12 TBC1D2 PRCC CDC20 NCOA1 NGLY1 ZNF7 SLC44A2 PRR5L FCHO2 TOX4 ZNF821 BZW2 TPP1 PPM1G PTBP2 GEMIN5 RHBDF1 ASMTL FKBP3 SELENOT EXOSC1 PARL ARHGEF38 EDF1 ACTN4 ATOH8 COMMD5 SREBF1 PCID2 C2orf15 AKAP17A ARX CAD SLC25A16 TRAPPC3 LACC1 ERCC4 CTDSPL CEACAM21 NEK6 MAP1LC3A EEF1D B4GALT6 SLC25A11 SIN3A ZNF189 DOK2 ZSWIM8 KDELR2 NAT1 MCIDAS ERF TRIT1 MTMR9 ZNF385A PC DAB2 CPLANE1 DTX4 ARSB SMUG1 SCUBE1 COX11 DCUN1D4 ZBTB42 ALDH9A1 COX7A2L SLC27A4 CYB561A3 STX1B LZTS2 MAGIX VMA22 SORD EPHA1 CDC73 LARP1B TRAF2 NHERF1 LIMA1 RIMS3 MRPL34 LMNB1 UBC AASDHPPT TTLL4 STK32C RSU1 DENND2B EFNA4 TESK1 CD302 MYL6 AK3 GALNT6 MLLT6 CXCL16 NHSL3 ITGA3 HOOK1 ANKRD11 RGS14 UBE2L6 SLC29A2 ZBTB49 PRR13 NAPRT LCLAT1 CEP55 SAPCD2 RBPJ BCL2L14 RAB4B NPC1 MAP4K2 GBP4 EMSY FOXD2 MIOX PER1 PCBP2 KCNJ11 ANKHD1 SEC14L5 ZDHHC24 RNF141 MMP11 PTGES3 ATG16L2 TRIM34 ATMIN STYX GPX4 TP53I3 TRIM25 RHPN1 FAM53A PPP4R3B RGS10 COPG1 GAL3ST2 NTAQ1 EXOSC2 SMC4 CLTB GRAMD1C HDAC2 TIAL1 MPHOSPH10 RFX3 HS1BP3 KIF1C SIT1 RAPGEF2 MADD LASP1 MAP4 SLCO2B1 C8orf76 GMPR2 PPP1R9B LAP3 MEA1 CERS5 PNRC2 EAF2 UGDH DENND5B TMEM184A ADCK1 DIS3L PLS1 RINT1 TCF7L2 LYPD2 ACOX2 CBX8 FSAF1 MAF1 MTRES1 ZNF513 FBXW11 KIF5A UVSSA AKNAD1 TIGD4 RB1CC1 RAB5C AGT LIN9 IGF2BP3 GPRC5A RAB36 JADE1 AMOTL2 GNPNAT1 ZNF250 C19orf12 RNF44 SLC8A2 SH2B3 KCNE4 ZFPM2 KIF20B TEX9 MGAT4B LMTK3 XPO6 BCL9L MICU1 SGSM2 KPNB1 DDX18 NTHL1 ZC2HC1C TMEM150B ERMARD ST6GALNAC1 SERPINA1 THUMPD1 ZNF333 BRMS1L ASCL1 RPL8 INAVA AGR3 MAPK10 SP1 CDC42EP5 CXCL3 MAP3K14 CYP4V2 TENT5A SLC39A7 WDR18 ALPK3 PGAP2 PNPLA6 SLC33A2 NFKBID NUPR1 DNAJB6 CHD3 ANKRD13B DDA1 SLC4A2 CLN6 TMEM62 ARHGAP45 SLK NLGN2 ZNRF2 ZNF624 PSMB1 ARMCX5-GPRASP2 CHN1 F12 DDX1 MAP2K4 TRMT44 MCRS1 PSMB3 ATP6V0C SERPINF1 PLEKHG5 PRSS36 FAM174C TMEM268 HMGN1 KBTBD7 EPHA2 HSF1 RIF1 LMNA C21orf91 RHOG ZNF621 HIRA RSPH3 NDUFAB1 ARL1 EFCC1 FSTL1 ODC1 NFKBIZ FBXL19 CACNB1 NDUFB7 TRABD KLHL3 TMEM139 ADCY2 CRTC1 ANKS6 ARF1 B4GALT4 MAPKAPK3 RAPGEF4 C3orf38 HERC4 ANAPC4 TPK1 LIPT2 RAB42 EMD KAT6B SECISBP2 TRNP1 AP3M1 SLC7A6 HEATR3 FHIP1A E2F8 AP3B2 TTC7A EPB41L3 GNPTAB DDX3X TRUB1 ZBTB3 OCLN GIGYF1 MATR3 ARFIP1 TMEM63A MYO1A RNASE11 TSC22D1 FOXO1 OAF FANCC MAZ NEDD1 WRNIP1 TMF1 NTPCR GABRR2 ZBED1 CCDC12 ZNF558 REST LBR INTS8 GHRHR SNX3 MTMR7 MARVELD2 PIAS3 A1CF PPP3CA ARHGAP12 ZKSCAN1 RNPEP ASAH1 DCPH1 NHERF2 BRD3OS HEY2 TERF2 MLPH SLC26A9 SERINC5 HOXB3 PIK3C2B HPS6 OTULINL TPRA1 ARSD PKNOX1 MED24 HID1 FAM20C TRAPPC6B MEGF9 NAA60 ANXA2 TSPO RCOR3 ADAM8 GRPEL1 MTMR11 KATNB1 SYNGR3 MYORG SACK1A LSM10 SERPINA5 MRTFB LRCH1 STAM2 GMCL1 ZNF584 DPCD RPS26 PARP12 SCRN2 CD46 TEC PTPN12 MYC IL15 BHLHA9 MBNL1 IREB2 KRI1 FGFR3 ANKRD17 CRY2 ASIC1 SLC43A1 SHARPIN CCDC24 DVL2 AIDA NINL UGGT1 KLF13 KANSL1 TTLL12 DMPK CC2D2A LTBP3 NUP54 PDE4C CCDC6 NTMT1 UBE3A CNOT6 USP1 PIK3R2 HTATSF1 ZCCHC4 BTF3L4 ERAP1 EGLN1 NCOA4 UNC119 LRIG1 SEPTIN9 DENND11 TMEM131L SUPT4H1 TSPAN17 AHDC1 TMEM129 NUP85 PDCD6IP SMARCAL1 PHF1 EXOC2 FAM168A PHACTR2 TBATA PLA2G12A BDH1 MAX CIAO3 FOXO3 RABEP2 ADCY4 DHX30 PHF23 FBF1 RETREG3 FGFR4 AOPEP PNPO NKIRAS2 CTPS1 TG G3BP2 ANXA6 DNMT3A SAR1B TREX2 BBLN ZC3HC1 CLEC16A JAML CPT1C RNPEPL1 KIAA1671 EML2 AP2M1 CCBE1 RMDN3 EHMT1 ABHD17C LEPROTL1 WWC1 ARHGEF28 ERLIN1 HEG1 SLC66A3 SH2D3A ARL6IP5 AOX1 DRAM1 DNAAF1 ZSCAN9 BANP UNKL SCGB1D2 G6PC1 DHRS3 MACROD1 POLN CALCOCO1 CALR3 TAPBPL CDV3 NR1H2 POLR1B PPP4R2 CLTA POLQ TUFT1 KAT2B PDXK JPT2 CAPS2 BST2 HYAL1 KAZN SCIMP IRAG1 IFRD1 MAB21L3 TRMT2A HINT1 PGM2 UBALD1 ARMC1 ADAP1 RPS23 KLHL24 PDK2 DGAT2 POLR2H TSTD3P ZNF771 MIS18A AP1M2 KPNA1 HARS2 THEMIS2 TMA16 RGS4 LRIG3 DNAI1 UBXN2A RABGAP1 SLC5A10 CCDC14 RAPGEFL1 MRPS34 SH2D6 PSMD6 FOXN4 TRIO MEGF11 NUDT16L1 FAM91A1 IGFBP4 DEPDC4 ARFGAP2 NOXO1 DDR1 NOTCH4 CTDSPL2 VTI1A CDSN BAG3 BSG UBP1 DAGLB SLC1A1 TNFSF13 PMVK MAPK1IP1L BAD SLC25A38 RGS19 MAMDC4 GART UQCC4 TLCD1 LRG1 LRRC27 C9orf152 MAGI1 SPAST ARSL PLEC BLM WDR13 LTBP4 RIMKLA MED14 GPRC5B DAB2IP TGM2 ME1 SZRD1 PRPF4 DUSP14 SORBS1 IDUA KCTD5 SFR1 RPL27A XPOT POLR2B CDC42EP4 PLEKHG1 SAMD9L RNASEH2C STX8 MTMR10 ZDHHC1 RNF145 UBE2D1 ANO10 RPS29 NTN5 NOD1 PRRT2 PPP1R2 FAM193A DPP4 GOLM1 RBM23 TBC1D15 MGAT5 SMIM2 MED22 HDAC7 DYNLL2 STX3 GPR157 PTCH2 FOXN3 VAX2 TMBIM1 CARHSP1 NMT2 PABPC1 SBNO2 SRD5A3 DRG2 B4GAT1 NIBAN2 GRK4 TRAF5 ALMS1 GTPBP6 MOCS2 DENND10 PRKRIP1 RARS1 SLC5A11 LAMB1 MROH6 POLM CDKN2D HIRIP3 PTPRF RBMS1 SENP2 ADM2 ZNF658 NAIF1 SRFBP1 FAF2 ELOVL6 CENPA GFPT1 ZNF136 WWP2 MON2 CA13 RAB10 PPP1R10 GPS2 ZNF14 KMT2C SPNS3 PI4KB GZMB ENPP3 CASP7 FOXF1 CRELD2 MYL5 SAC3D1 TMEM92 U2SURP LRP11 SLC10A7 RPN1 DRC7 NISCH GLRX3 TJP2 HAPSTR1 ATL3 CTSV MTG1 EIF2B4 NADSYN1 BEST1 CTDSP1 ADGRF4 HOXB5 DDIAS NCR3LG1 ACIN1 COX18 AGPAT5 MARCHF5 ZZZ3 CAMK2G NFIL3 ZSCAN30 HIVEP2 DNPEP ASPG IKBKG TSSC4 ZFP62 WDR41 INTS9 PIMREG GDPD2 DBN1 CPSF6 AP1AR BPNT1 RTN2 SLC12A8 SEMA3G PATZ1 SMIM14 MYO1E HACD3 IQGAP1 CPSF3 KLHDC10 ULK3 TMEM176B LCOR SPTB RBP1 EEF2KMT MEMO1 VOPP1 TINCR NUP214 ATAD1 DTNB MFN2 CTSL LDAF1 FAM107B EHBP1L1 IRF7 MAN2A2 ATP11B ATL2 SPATA24 DGLUCY USP45 INTS12 CCNO SLC41A1 EHD1 XPR1 RELB FAM222B ILDR2 MTARC2 SERF2 CORO6 ACTR3C PSME4 PARP16 GCNT4 PLEKHG4B ARHGEF2 EXOSC7 PPP2R5A SLC31A1 ADNP AIMP1 KCNQ2 CAPN15 IL17B PLEKHA8 KLF7 NME2 TBX18 ITGB4 CEP120 INTS4 SH2D3C NAGS ZC3H12A SLC67A1 GATAD2B ADGRF3 DCTPP1 PNKD CRLF3 CYP2W1 MRPL38 SLC27A5 NHLH2 MNX1 GAR1 REPIN1 FRS3 TENT5C MXI1 ENTPD8 KLHL20 ALG6 ORMDL3 INTS1 TXNRD2 PPAT PPP1R3E PARP10 SLC3A2 FSTL3 COG7 MYO1D ZBED4 ZNF212 CENPF RPS7 FIBP MYRF BANF1 CD244 WDR31 PUF60 ATP13A4 HMGB2 WDR36 RPL26 GGT1 PAPSS1 DLG4 SENP3 PDHX SLC9A5 PITRM1 TRIM69 LPIN2 FAM228B CELA2B BTBD2 PLAAT4 CRAT SSB HSD11B2 TOM1 ROM1 EPHB4 SYBU NAE1 TM2D1 BMF NDUFS2 AARSD1 ZFAND2B PCOLCE2 CORO1C RBM15 CRYL1 ACOX3 UBB PSTK ZC3H8 LCN12 ST3GAL2 UBE2N DNAJC11 NFYC HEXD CRELD1 SLC35A3 MXD4 TGFB3 RBMS2 ETFB USP6NL AGAP3 EDEM3 ANXA11 MGRN1 ADI1 TSN POFUT4 ARAP2 MIER1 BICDL2 MTHFD2L LCORL OLIG1 RASGRP3 GLMN ZNF552 PRRG4 ABI1 SSC5D USP9X OXR1 MLF2 CDC42BPG CHPF2 MTF1 PBK HSH2D BRD3 SH3GLB2 PI4K2B CNOT4 PLB1 CD2BP2 CARS1 SEPSECS LARP6 TBL2 SPAAR GABRE PLIN2 TPP2
Column: Data_Sheet_2.CSV--ENSEMBL
Caption: chromatin accessibility was conducted, respectively. IRF5 was identified the most probably TF of PLXNC1 (**Supplementary Tables 7**)  The Pearson correlation analysis between PLXNC1 and 1,639 TF genes at chromatin accessibility  Click here for additional data file

Paper: PMC8283001 (part 1 of 2)
